Paper: PMC4077055
Gene lists read by software from the paper's tables and supplementary files (Rummagene). Names were converted to human gene symbols, whatever the organism studied; row order is not kept.

Column: 1479-5876-12-90-S4.xls-pathway-test_mirna-KEGG-Gene_Name
Caption: the significant GO term (see Additional file 3) and KEGG pathway (see Additional file **4**)  Additional file 4Pathway analysis of the validated miRNAs  Click here for file
Genes (123): ACTB ACTC1 ACTG1 ACVR1C ADCY3 AMOT ARHGDIA ATF2 ATP6V1A ATP6V1B2 B3GALT2 BAK1 BCR BDNF CA2 CACNA1C CCDC6 CCNE2 CCNT2 CDK14 CFL2 CLTA CTBP2 CUL2 CYP24A1 DDIT4 DDX5 DHX15 DNMT3A DPYSL2 DUSP6 EIF4B EIF4E ELMO1 EZH2 FLI1 FLNB FRAT2 FRS2 FSCN1 FUT4 FZD3 GJA1 GNAI2 GOLPH3L GSK3B HDAC4 HGF HNRNPA3 HNRNPU HOXA9 HPGD IGF1 INHBB ITGA6 ITGB8 JAG1 KDM6A KLF3 KRAS LFNG MAF MAP3K7 MAP4K4 MCL1 MEF2C MET MRAS MYLK NEDD4 NEDD4L NUP153 NUP160 PALS1 PAX3 PDCD4 PFN2 PIM1 PLAU PLCB1 PPP2CB PPP3CA PPP3CB PRKX PTEN PTGS2 PXN RAP1A RAPGEF2 RASA1 RPS6KA6 RRAS2 SEMA3A SEMA6A SEMA6D SGCB SGK1 SGMS2 SGPP1 SHC2 SMAD1 SMAD3 SOCS3 SRGAP1 SRGAP2 SRSF1 SRSF9 TAB3 TGFBR2 TP53INP1 TPM3 TPM4 TRIM71 UBE2F UBE2I UBE2J1 UBE3C UNC13A UNC5C VAPA YES1 ZEB1 ZFYVE9

Column: 1479-5876-12-90-S3.xls-pathway-test_mirna-GO-Gene_Name
Caption: with many GO terms and KEGG pathways, the significant GO term (see Additional file **3**)  Additional file 3Biological processes of the predicted miRNA targets  Click here for file
Genes (888): ABCA1 ABCC4 ACAP2 ACER2 ACSL3 ACSL4 ACTB ACTC1 ACTG1 ACVR1 ACVR1C ADAM17 ADAM19 ADAM22 ADAMTS3 ADAMTS5 ADAR ADCY3 ADCYAP1 ADD3 ADGRG2 ADM ADRA2A AFF4 AFTPH AGO1 AGO2 AKAP12 AKAP7 AKAP9 ALDH1A2 AMBRA1 AMOT ANGPT2 ANKHD1 ANKRA2 ANKRD28 ANKS1A ANKS1B ANO6 ANXA2 ANXA4 AP1G1 AP3D1 AP3S1 APAF1 API5 ARCN1 ARHGAP12 ARHGAP24 ARHGDIA ARHGEF18 ARID3B ARID4A ARID4B ARID5B ARL6IP6 ARPP19 ARPP21 ASF1A ASH2L ASPN ATF2 ATG5 ATMIN ATP10D ATP11B ATP11C ATP1A2 ATP1B4 ATP2B1 ATP2B2 ATP6V1A ATP6V1B2 ATPAF1 ATRN ATXN2 AVL9 AZIN1 B3GNT5 B4GALT6 BACH2 BAK1 BAP1 BAZ2A BAZ2B BCL11B BCL9 BCR BDNF BDP1 BECN1 BET1 BICC1 BLCAP BLOC1S2 BNC1 BNIP3L BOD1 BORA BPNT1 BRD1 BRWD1 BTAF1 CA2 CAB39 CABP1 CACNA1C CACNB4 CADPS CALCR CALCRL CALU CAMK2D CAMK2N1 CAMSAP1 CAMSAP2 CAPN15 CAPRIN1 CAPZB CARF CARS1 CASP7 CASZ1 CBX2 CCDC6 CCK CCNE2 CCNG1 CCNJ CCNT2 CD200 CD2AP CDC37L1 CDK13 CDK14 CDK2AP1 CECR2 CELF2 CELF4 CEMIP2 CEP350 CEP63 CEP85L CFL2 CGN CHAC1 CHD1 CHD7 CHL1 CHORDC1 CHUK CITED2 CLASP2 CLCN3 CLDN12 CLINT1 CLOCK CLTA CLTC CMPK1 CNN3 CNOT6L COL13A1 COL1A2 COL4A4 CORO1C CPEB2 CPED1 CPSF2 CPSF4 CPSF6 CREBL2 CREBRF CREBZF CRELD1 CREM CRLF3 CRTAM CSNK1A1 CSNK1G3 CSNK2A1 CTBP2 CTCF CTNNBIP1 CTNND2 CTTNBP2NL CUL2 CUL3 CXCL12 DCLK1 DCUN1D3 DDX5 DENND5B DEPDC1B DHX15 DIS3L2 DLG2 DLG3 DLG5 DLGAP1 DLGAP4 DLL4 DLX1 DMBX1 DMRT3 DNAJC21 DNAJC6 DNMT3A DOCK3 DOCK4 DOCK7 DOLPP1 DPYSL2 DRAM2 DUSP6 E2F5 E2F7 EAF1 EBF3 EDEM3 EDN1 EEA1 EED EIF2S1 EIF3A EIF4B EIF4E EIF4G2 EIF5 EIF5A2 ELF2 ELF5 ELL2 ELMO1 ELOVL6 EML1 ENPEP EPAS1 EPB41 EPB41L5 EPC2 EPS15 ERBB4 ERC2 ERG ERLIN1 ESRP1 ETNK1 ETV6 EVA1A EXTL2 EZH2 FA2H FAP FAS FBN2 FBXO11 FBXO32 FGD1 FLI1 FLNB FMR1 FN1 FNBP1L FNDC3A FNDC3B FOXG1 FOXP1 FOXP2 FRAT2 FRMD4B FRMPD1 FRS2 FSCN1 FTL FYCO1 FZD3 FZD5 G3BP2 GABARAPL2 GABPB2 GALNT1 GALNT3 GALNT7 GAP43 GCH1 GFPT2 GGNBP2 GIGYF2 GJA1 GLCCI1 GLIS3 GLRA2 GNAI2 GNPDA1 GNPDA2 GNPNAT1 GPBP1 GPM6A GPSM1 GRHL3 GRIA2 GSK3B GTF2H1 H2AX HAS2 HDAC4 HDAC9 HELZ2 HEXIM1 HGF HIC2 HMGA1 HMGB2 HMGCR HMGN2 HNF4G HNRNPA3 HNRNPU HOXA5 HOXA9 HOXB4 HOXC4 HOXD10 HPGD HS3ST3B1 HSP90B1 HSPD1 IDH1 IFNAR2 IGF1 IGFBP5 IL11 IL1A IL6R INHBB INO80 INTU IPO5 IRF2 IRF4 IST1 ITGA6 ITGA9 ITGB8 ITM2B ITSN1 IVNS1ABP JAG1 JAG2 JAZF1 KCNIP3 KCNJ12 KCNJ2 KCNK1 KCNK3 KCTD10 KDM4A KDM6A KIAA0408 KIF21A KIF2A KLF10 KLF3 KLF5 KLF9 KLHL20 KMT2C KMT5A KPNA1 KPNA4 KRAS KTN1 LAMP1 LARGE1 LARP4B LASP1 LBR LENG8 LFNG LHX4 LHX8 LIFR LIMCH1 LIN28A LIN28B LIN54 LMLN LMO4 LNX2 LOX LPAR1 LPP LRP5 MAB21L2 MAF MAGI2 MAL2 MAML1 MAN1A2 MAP2 MAP2K7 MAP3K1 MAP3K5 MAP3K7 MAP4K3 MAP4K4 MAPK6 MAPRE1 MARCKSL1 MARK1 MAT2A MATR3 MBNL2 MBNL3 MCF2L MCL1 MCM3AP ME1 MECOM MED1 MEF2A MEF2C MEIS2 MEOX2 MET MEX3B MEX3C MFN1 MGAT4A MICAL1 MIER3 MKRN3 MLXIP MON2 MPZL2 MRAS MRTFB MTDH MTF1 MTM1 MTSS1 MYCT1 MYH10 MYLK MYO5A MYO6 MYRF MYT1 NAA15 NACC1 NACC2 NAIF1 NAMPT NAP1L5 NCAM1 NCOA1 NCOA6 NCOR2 NDEL1 NDFIP2 NECAB3 NECAP1 NEDD4 NEDD4L NEDD9 NEFL NEGR1 NEK6 NEK7 NET1 NEU1 NEXMIF NFAT5 NFIB NKX2-1 NLGN4X NLGN4Y NR4A2 NRG3 NRIP1 NRP1 NTN4 NUAK1 NUAK2 NUCLEOLIN NUFIP2 NUP153 NUP160 NUP50 OSBPL11 OSBPL7 OTX2 P4HA2 PALS1 PAN3 PAPOLG PAWR PAX3 PAX9 PBRM1 PC PCDH17 PCDH9 PCGF5 PCGF6 PDCD10 PDCD4 PDE4B PELI2 PER2 PFKFB2 PFKFB3 PFN2 PHACTR2 PHAX PHTF2 PICALM PIGA PIK3CD PIM1 PIP4K2B PITPNA PITPNC1 PITPNM2 PKDCC PKIA PKNOX1 PKP4 PLAGL2 PLAU PLCB1 PLCL2 PLEKHH1 PLPBP PNN PODXL POGK POM121C POU2F1 POU4F2 PPARGC1A PPARGC1B PPAT PPIF PPP1CB PPP1R12A PPP1R9A PPP2CB PPP2R5E PPP3CA PPP3CB PPP4R3A PPP4R3B PPP4R4 PRDM1 PRDM10 PRKCD PRKX PRRT2 PSMD7 PTBP1 PTBP3 PTEN PTGER4 PTGFR PTGFRN PTGS2 PTH1R PTK2B PTP4A2 PTPN13 PTPN18 PTPRK PTPRO PTPRZ1 PXN QKI RAB11A RAB11FIP2 RAB15 RAB32 RAB38 RAB39B RAB3D RAD23B RAI14 RANBP10 RAP1A RAP1B RAP2C RAPGEF2 RAPGEF4 RAPH1 RARB RARG RASA1 RASD1 RB1CC1 RBM20 RBM24 RBM25 RBM47 RCN1 REEP1 REV1 RFFL RFLNB RFX6 RFX7 RFXANK RGS4 RGS7 RHOB RHOQ RHOU RIMBP2 RIT2 RNF216 RNF6 ROBO2 RPGR RPS6KA2 RPS6KA6 RRAD RRAS2 RRBP1 RREB1 RSBN1 RTF1 RTKN RUFY2 RUNX1 RUNX2 SACM1L SALL1 SATB1 SATB2 SBF2 SCAF11 SCAF8 SCAMP3 SCARA5 SCN1A SCN2A SCN3A SCN8A SCYL3 SEC23A SEC24A SEC61B SEC63 SEMA3A SEMA4D SEMA6A SEMA6D SENP2 SENP5 SEPHS2 SETD1B SETD7 SGK1 SGMS2 SGPP1 SH3BGR SH3BGRL3 SH3GL2 SH3KBP1 SH3PXD2A SH3RF1 SHC2 SHTN1 SIRPA SIX4 SLC12A6 SLC1A1 SLC38A2 SLC4A4 SLC50A1 SLC5A11 SLC6A1 SLC7A10 SLC7A11 SMAD1 SMAD3 SMARCB1 SMARCD1 SNAI1 SNAI2 SNRPC SNX16 SNX18 SNX2 SNX27 SNX30 SOCS3 SOCS6 SOX11 SOX9 SP3 SP4 SPATS2 SPHKAP SPOP SPOPL SPRED1 SPRY2 SPSB4 SRGAP1 SRGAP2 SRGAP3 SRP19 SRSF1 SRSF11 SRSF7 SRSF9 SSH2 SSX2IP STAG2 STARD13 STAT5B STIM2 STK38L STK39 STK4 STRADB STRBP STRIP1 STRN STRN3 STX12 STX2 STXBP6 SUCO SULF1 SUV39H1 SV2A SYNGR3 SYNJ1 SYT10 SYT3 SYVN1 TAB3 TAGLN2 TAOK1 TARDBP TBC1D15 TBC1D4 TBPL1 TENM1 TENT2 TET1 TET2 TFAP2D TFDP1 TGFBR2 TGIF1 TGOLN2 THAP12 THBS1 TIA1 TIMCC TIMM17A TIMP3 TLK1 TLL2 TMEM33 TMOD1 TMOD3 TMPO TMSB4X TNFAIP3 TNFAIP6 TNFRSF11B TNFSF4 TNKS2 TNRC6A TOP1 TOR2A TOX TOX3 TP53INP1 TPM3 TPM4 TRAM2 TRAPPC3 TRIB1 TRIB2 TRIM2 TRIM63 TRIM71 TRPC3 TSHZ3 TTLL7 TWF1 TXNRD1 UBA2 UBA6 UBE2D1 UBE2D3 UBE2F UBE2G1 UBE2I UBE2V2 UBE3C UBE4B UBN1 UBR3 ULK1 ULK2 UNC119B UNC13A UNC5C USP13 USP15 USP25 USP3 USP32 USP33 USP37 USP46 USP9X UST VAPA VAPB VAT1L VGLL3 VIRMA VPS4B VPS54 WARS1 WBP2 WDR48 WDR82 WHAMM WIPF1 WIPI2 WNK1 WNK3 XPO1 XRN1 YAF2 YES1 YOD1 YTHDC1 YTHDF3 YWHAG YWHAZ ZBTB18 ZBTB2 ZBTB34 ZBTB35 ZBTB39 ZBTB41 ZBTB43 ZBTB44 ZC3H11A ZCCHC14 ZCCHC2 ZDHHC21 ZDHHC9 ZEB1 ZFAND5 ZFC3H1 ZFP2 ZFYVE26 ZFYVE9 ZIC1 ZMAT3 ZNF236 ZNF280B ZNF292 ZNF343 ZNF423 ZNF460 ZNF518A ZNF521 ZNF608 ZNF624 ZNF644 ZNF654 ZNF655 ZNF711 ZNF792 ZNRF1 ZSCAN29 ZSWIM6
